Paper: PMC4633167
Source: Rummagene, which extracts columns of genes from supplementary tables. Genes are given as human symbols even where the study used another organism, and not in the table's order.

Column: ganc-06-399-s001.xlsx-78-1-Unnamed_1
Caption: two pathways. The supplementary materials contain the complete list of genes and their subcategorization (**Table S1**)
Genes (557): ACKR3 ACVR1 ACVR1B ACVR2A ACVR2B ADCY1 ADCY2 ADCY3 ADCY6 ADCY7 ADCY8 ADCY9 AKT1 AKT2 AKT3 AMHR2 ARRB1 ARRB2 B2M BCL10 BMP2 BMP7 BMPR1A BMPR1B BMPR2 BRAF CALR CANX CASP8 CBL CBLB CBLC CCL1 CCL11 CCL13 CCL16 CCL17 CCL18 CCL19 CCL2 CCL20 CCL21 CCL22 CCL23 CCL24 CCL25 CCL27 CCL4 CCL5 CCL7 CCL8 CCR1 CCR10 CCR2 CCR3 CCR4 CCR5 CCR6 CCR7 CCR8 CCR9 CD14 CD151 CD160 CD163 CD164 CD177 CD180 CD19 CD1A CD1B CD1C CD1D CD1E CD2 CD200 CD207 CD209 CD22 CD226 CD24 CD244 CD247 CD248 CD27 CD28 CD2AP CD2BP2 CD300A CD300C CD302 CD320 CD33 CD34 CD36 CD37 CD38 CD3D CD3E CD3G CD4 CD40 CD40LG CD44 CD46 CD47 CD48 CD5 CD52 CD53 CD55 CD58 CD59 CD5L CD6 CD63 CD69 CD7 CD70 CD72 CD74 CD79A CD79B CD80 CD81 CD82 CD83 CD84 CD86 CD8A CD8B CD9 CD93 CD96 CD99 CDC42 CDK4 CHP1 CHP2 CHUK CIITA CLCF1 CNTF CNTFR CREB1 CRK CRKL CRLF2 CSF1 CSF1R CSF2 CSF2RA CSF2RB CSF3 CSF3R CSK CTF1 CTLA4 CTSB CTSK CTSL CTSS CX3CL1 CX3CR1 CXCL1 CXCL10 CXCL11 CXCL12 CXCL13 CXCL14 CXCL2 CXCL3 CXCL5 CXCL6 CXCL8 CXCL9 CXCR1 CXCR2 CXCR3 CXCR4 CXCR5 CXCR6 DLG1 DOCK2 EDA EDA2R EDAR EGF EGFR ELMO1 EPO EPOR FADD FAS FASLG FGR FLT1 FLT3 FLT3LG FLT4 FOS FOXO3 FYN GDF5 GH1 GH2 GHR GNAI1 GNAI2 GNAI3 GNB1 GNB2 GNB3 GNB5 GNG11 GNG12 GNG13 GNG3 GNG4 GNG5 GNG7 GNGT1 GRAP2 GRB2 GRK1 GRK2 GRK3 GRK4 GRK5 GRK6 GSK3A GSK3B HCK HGF HLA-A HLA-B HLA-C HLA-DMA HLA-DMB HLA-DOA HLA-DOB HLA-DPA1 HLA-DPB1 HLA-DQA1 HLA-DQB1 HLA-DRA HLA-DRB4 HLA-E HLA-F HLA-G HRAS HSP90AA1 HSP90AB1 HSPA1L HSPA2 HSPA4 HSPA5 HSPA6 ICOS IFNA1 IFNA10 IFNA14 IFNA16 IFNA17 IFNA2 IFNA21 IFNA4 IFNA5 IFNA6 IFNA7 IFNA8 IFNAR1 IFNAR2 IFNB1 IFNG IFNGR1 IFNGR2 IFNW1 IKBKB IKBKE IKBKG IL10 IL10RA IL10RB IL11 IL11RA IL12A IL12B IL12RB1 IL12RB2 IL13 IL13RA1 IL15 IL15RA IL17A IL17B IL17RA IL17RB IL18 IL18R1 IL18RAP IL19 IL1A IL1B IL1R1 IL1R2 IL1RAP IL2 IL20RA IL21 IL21R IL22 IL22RA1 IL23A IL24 IL25 IL26 IL2RA IL2RB IL2RG IL3 IL3RA IL4 IL4R IL5 IL5RA IL6 IL6R IL6ST IL7 IL7R IL9 IL9R INHBA INHBB INHBC INHBE IRAK1 IRAK4 IRF3 IRF5 IRF7 ITK JAK2 JAK3 JUN KDR KIR2DL2 KIR2DL3 KIR2DL4 KIR2DS1 KIR2DS3 KIR2DS5 KIR3DL1 KIR3DL3 KIT KITLG KLRC3 KLRC4 KLRD1 KRAS LAT LBP LCK LCP2 LEP LEPR LGMN LIF LIFR LTA LTB LTBR LY96 LYN MALT1 MAP2K1 MAP2K2 MAP2K4 MAP2K6 MAP2K7 MAP3K14 MAP3K7 MAP3K8 MAPK1 MAPK10 MAPK11 MAPK12 MAPK13 MAPK14 MAPK3 MAPK8 MAPK9 MET MPL MYD88 NCK1 NCK2 NFAT5 NFATC1 NFATC3 NFATC4 NFKB1 NFKBIA NFKBIB NFKBIE NFYA NFYB NFYC NGFR NRAS OSM OSMR PAK1 PAK2 PAK3 PAK4 PAK5 PAK6 PARD3 PDCD1 PDGFA PDGFB PDGFC PDGFRA PDGFRB PDIA3 PDK1 PF4 PF4V1 PIK3CA PIK3CB PIK3CD PIK3CG PIK3R1 PIK3R2 PIK3R3 PIK3R5 PLCB1 PLCB2 PLCB3 PLCB4 PLCG1 PLEKHO2 POLR1G PPBP PPP3CA PPP3CB PPP3CC PPP3R1 PRKACA PRKACB PRKACG PRKCB PRKCD PRKCQ PRKCZ PRKX PRL PRLR PSME1 PSME2 PSME3 PTK2 PTK2B PTPN6 PTPRC PXN RAC1 RAC2 RAF1 RAP1A RAP1B RASGRP1 RASGRP2 RELA RFX5 RFXANK RFXAP RHOA RIPK1 ROCK1 ROCK2 SHC1 SHC2 SHC3 SOS1 SOS2 SPP1 STAT1 STAT2 STAT3 STAT5B TAB1 TAB2 TAP1 TAP2 TAPBP TBK1 TEC TGFB1 TGFB2 TGFB3 TGFBR1 TGFBR2 TIAM1 TIAM2 TICAM1 TLR1 TLR2 TLR3 TLR4 TLR5 TLR6 TLR7 TLR8 TNF TNFRSF10B TNFRSF10C TNFRSF10D TNFRSF11A TNFRSF11B TNFRSF12A TNFRSF13B TNFRSF14 TNFRSF17 TNFRSF1A TNFRSF1B TNFRSF21 TNFRSF25 TNFRSF4 TNFRSF8 TNFRSF9 TNFSF10 TNFSF11 TNFSF13 TNFSF14 TNFSF15 TNFSF18 TNFSF4 TNFSF8 TNFSF9 TOLLIP TPO TRAF3 TRAF6 VAV1 VAV2 VAV3 VEGFA VEGFB VEGFC WAS WASL XCL1 XCR1 ZAP70

Column: ganc-06-399-s001.xlsx-table_S2-Table_S2_List_of_CT_antigens_used_in_the_study
Caption: two pathways. The supplementary materials contain the complete list of genes and their subcategorization (**Table S1**)
Genes (121): ACRBP ACTL8 ADAM2 ADAM29 AKAP3 AKAP4 ANKRD45 ARMC3 ARX ATAD2 BAGE BRDT CABYR CAGE1 CALR3 CBLL2 CCDC110 CCDC33 CCDC62 CCDC83 CEP290 CEP55 CIMAP1A CNOT9 COX6B2 CPXCR1 CSAG1 CT45A1 CT55 CTAGE1 CTCFL CTNNA2 DCAF12 DDX43 DDX53 DKKL1 DMRT1 DNAJB8 DPPA2 ELOVL4 EPPIN FAM133A FATE1 FBXO39 FMR1NB FTHL17 GPAT2 GPATCH2 HEMGN HORMAD1 HSPB9 IGSF11 IHO1 KDM5B KIF20B KIF2C LDHC LEMD1 LIPI LUZP4 LY6K LYPD6B MAEL MAGEC1 MAGEC2 MORC1 NLRP4 NOL4 NR6A1 NXF2 ODF1 ODF2 ODF4 OIP5 OTOA PAGE5 PASD1 PBK PLAC1 PRAME PRSS50 PRSS54 PRSS55 PTPN20 RBM46 RGS22 ROPN1 SAGE1 SEMG1 SLCO6A1 SPA17 SPACA3 SPAG1 SPAG17 SPAG4 SPAG6 SPAG8 SPAG9 SPATA19 SPEF2 SPMAP2 SPO11 SYCE1 SYCP1 TAF7L TDRD1 TENT5D TEX101 TEX14 TEX15 TFDP3 TMEM108 TMPRSS12 TPPP2 TPTE TSGA10 TSPY1 TSSK6 TTK TULP2 ZNF165

Column: ganc-06-399-s001.xlsx-table_S2-Unnamed_1
Caption: two pathways. The supplementary materials contain the complete list of genes and their subcategorization (**Table S1**)
Genes (228): ACRBP ACTL8 ADAM2 ADAM29 AKAP3 AKAP4 ANKRD45 ARMC3 ARX ATAD2 BAGE BAGE3 BAGE4 BAGE5 BLTP2 BRDT CABYR CAGE1 CALR3 CBLL2 CCDC110 CCDC33 CCDC62 CCDC83 CEP290 CEP55 CIMAP1A CNOT9 COX6B2 CPXCR1 CRISP2 CSAG1 CSAG2 CT45A1 CT45A2 CT45A3 CT45A5 CT45A6 CT47A1 CT47A10 CT47A11 CT47A2 CT47A3 CT47A4 CT47A5 CT47A6 CT47A7 CT47A8 CT47A9 CT47B1 CT55 CTAG1A CTAG1B CTAG2 CTAGE1 CTCFL CTNNA2 DCAF12 DDX43 DDX53 DKKL1 DMRT1 DNAJB8 DPPA2 ELOVL4 EPPIN FAM133A FATE1 FBXO39 FMR1NB FTHL17 GAGE1 GAGE12B GAGE12C GAGE12D GAGE12E GAGE12F GAGE12G GAGE12H GAGE12I GAGE12J GAGE13 GAGE2A GAGE4 GAGE5 GAGE6 GAGE7 GAGE8 GPAT2 GPATCH2 HORMAD1 HORMAD2 HSPB9 IGSF11 IHO1 IL13RA2 KDM5B KIF20B KIF2C KNL1 LDHC LEMD1 LIPI LUZP4 LY6K MAEL MAGEA1 MAGEA10 MAGEA11 MAGEA12 MAGEA2 MAGEA2B MAGEA3 MAGEA4 MAGEA6 MAGEA8 MAGEA9 MAGEB1 MAGEB2 MAGEB3 MAGEB4 MAGEB5 MAGEB6 MAGEC1 MAGEC2 MAGEC3 MIA2 MORC1 NLRP4 NOL4 NR6A1 NUF2 NXF2 NXF2B ODF1 ODF2 ODF4 OIP5 OTOA PAGE1 PAGE2 PAGE2B PAGE3 PAGE4 PAGE5 PASD1 PBK PIWIL2 PLAC1 POTEA POTEB POTEC POTED POTEE POTEG POTEH PRAME PRM1 PRM2 PRSS50 PRSS54 PRSS55 PTPN20 RBM46 REC114 RGS22 RNF17 ROPN1 SAGE1 SEMG1 SLCO6A1 SPA17 SPACA3 SPAG1 SPAG17 SPAG4 SPAG6 SPAG8 SPAG9 SPANXA1 SPANXA2 SPANXB1 SPANXC SPANXD SPANXN1 SPANXN2 SPANXN3 SPANXN4 SPANXN5 SPATA19 SPEF2 SPMAP2 SPO11 SSX1 SSX2 SSX3 SSX4 SSX4B SSX5 SSX7 SYCE1 SYCP1 TAF7L TDRD1 TDRD6 TEKT5 TENT5D TEX101 TEX14 TEX15 TFDP3 TMEFF1 TMEFF2 TMEM108 TMPRSS12 TPPP2 TPTE TSGA10 TSPY2 TSPY3 TSSK6 TTK TULP2 XAGE1B XAGE2 XAGE3 XAGE5 ZNF165

Column: ganc-06-399-s001.xlsx-table_S2-Unnamed_3
Caption: two pathways. The supplementary materials contain the complete list of genes and their subcategorization (**Table S1**)
Genes (176): ACRBP ACTL8 ADAM2 ADAM29 AKAP3 AKAP4 ARMC3 ATAD2 BAGE BAGE3 BAGE4 BAGE5 BRDT CABYR CAGE1 CALR3 CBLL2 CCDC110 CCDC33 CCDC83 CCNA1 CEP290 CIMAP1A COX6B2 CPXCR1 CRISP2 CSAG1 CT45A1 CT45A2 CT45A3 CT45A5 CT45A6 CT47A1 CT47A10 CT47A11 CT47A2 CT47A3 CT47A4 CT47A5 CT47A6 CT47A7 CT47A8 CT47A9 CT47B1 CT55 CT83 CTAG2 CTAGE1 CTCFL DCAF12 DDX43 DDX53 DKKL1 DMRT1 DNAJB8 DPPA2 EPPIN FATE1 FBXO39 FMR1NB FTHL17 GAGE1 GAGE5 GAGE6 GOLGA6L2 HEMGN HORMAD1 HORMAD2 HSPB9 IGF2BP3 IHO1 KDM5B KIF2C KNL1 LDHC LEMD1 LIPI LOC100533997 LUZP4 LY6K MAEL MAGEA1 MAGEA10 MAGEA11 MAGEA12 MAGEA3 MAGEA4 MAGEA6 MAGEA8 MAGEB1 MAGEB2 MAGEB3 MAGEB4 MAGEB5 MAGEB6 MAGEC1 MAGEC2 MAGEC3 MORC1 NR6A1 NUF2 NXF2 ODF1 ODF4 OIP5 OTOA PAGE1 PAGE2 PAGE2B PAGE3 PAGE4 PAGE5 PASD1 PBK PIWIL1 PLAC1 POTEA POTEB POTEC POTED POTEE POTEG POTEH PRAME PRM1 PRM2 PRSS50 PRSS54 PRSS55 RBM46 REC114 RGS22 RHOXF2 ROPN1 SAGE1 SEMG1 SLCO6A1 SPA17 SPACA3 SPAG1 SPAG17 SPAG6 SPAG8 SPAG9 SPANXB1 SPANXD SPANXN1 SPANXN2 SPANXN3 SPANXN4 SPANXN5 SPATA19 SPMAP2 SPO11 SSX1 SSX2B SSX3 SYCE1 SYCP1 TAF7L TDRD1 TDRD6 TEKT5 TEX101 TEX15 TFDP3 TMPRSS12 TPPP2 TPTE TTK TULP2 XAGE1B XAGE2 XAGE3 XAGE5 ZNF165

Column: ganc-06-399-s001.xlsx-table_S3-Unnamed_2
Caption: two pathways. The supplementary materials contain the complete list of genes and their subcategorization (**Table S1**)
Genes (56): AFP AKAP4 ALK ANKRD30A AR B3GALT4 B4GALNT1 BIRC5 BIRC7 CA9 CCNB1 CD276 CEACAM5 CSPG4 CTAG1B CTCFL CYP1B1 DCT EEF1A2 EGFR EPCAM EPHA2 ERBB2 ERG ETV6 FAP FOLH1 FOSL1 KDR KLK3 LCK LGMN MAGEA1 MAGEA3 MLANA MSLN MUC1 MYCN NEU1 PAGE4 PAX3 PAX5 PDGFRB PLAC1 PMEL PRTN3 PSCA RGS5 RHOC SART3 SSX2 TEK TERT TYR WT1 XAGE1B

Column: ganc-06-399-s001.xlsx-table_S4-Table_S4_List_of_genes_validated_in_this_study
Caption: two pathways. The supplementary materials contain the complete list of genes and their subcategorization (**Table S1**)
Genes (92): ACVR1B ACVR2B AKAP3 AMHR2 AR BLTP2 BRDT CBLB CCDC33 CCL11 CCL19 CCL27 CCR10 CCR7 CD160 CD19 CD200 CD207 CD248 CD27 CD36 CD44 CD46 CD5 CD5L CD7 CD82 CLCF1 CREB1 CRISP2 CSPG4 CTLA4 CXCL1 CXCL14 CXCL2 CXCL3 CXCL8 DCT EPHA2 EPOR EPPIN ERBB2 FAP FAS GAGE1 HLA-A IFNA1 IFNA14 IFNA21 IFNGR1 IL12RB1 IL12RB2 IL13 IL13RA2 IL15 IL17A IL17B IL17RB IL18 IL1R1 IL1RAP IL5RA IL6 INHBA KDR KIR3DL3 KIT KLK3 MAGEA8 MIA2 MLANA MPL MSLN MYD88 ODF1 PDGFRB PIWIL2 PRM1 PRTN3 PSME3 RFXAP SYCP1 TLR7 TNFRSF11A TNFRSF17 TNFRSF8 TNFSF11 TNFSF18 TNFSF4 TNFSF9 TPTE VEGFC

Column: ganc-06-399.nxml--Unnamed_1
Caption: In Table **2**  Significant co-stimulatory/regulatory effects (Bonferroni p < 0.05 or large effect and FDR< 0.05) and independent data validation statusBold text highlights the specific hypothesis. WT1 was not measured in the validation data% HighMAGEA8FASTLR7MPLWT1AMHR2EPOR
Genes (7): AMHR2 EPOR FAS MAGEA8 MPL TLR7 WT1
